Paper: PMC13659736
Gene lists read by software from the paper's tables and supplementary files (Rummagene). Names were converted to human gene symbols, whatever the organism studied; row order is not kept.

Column: v1.xml--Pluripotency_other_QC_primers
Genes (14): AFP DNMT3B EN1 GAPDH HAND2 KLF5 MAP2 NANOG NR2F2 POU5F1 RGS4 SNAI2 SOX2 SST

Column: v1.xml--CNV_primers
Genes (11): ACR ARSA GTSE1 LMF2 NUP50 PNPLA3 POLDIP3 SELENOO SHANK3 TRMU TUBGCP6
